Gene lists read by software from the paper's tables and supplementary files (Rummagene). Names were converted to human gene symbols, whatever the organism studied; row order is not kept.

Genes (431): A1BG, A2M, ACLY, ACSL3, ACSL6, ACTA1, ACTB, ACTG1, ACTN2, ADAM9, ADIPOQ, AFM, AGA, AGT, AHSG, ALB, ALDH18A1, ALDH1A1, ALDH1B1, ALDOA, AMBP, ANG, ANPEP, ANXA1, ANXA2, ANXA5, AOAH, APLN, APOA1, APOA2, APOA4, APOB, APOC3, APOD, APOE, APOH, ARF1, ARHGDIA, ASAH1, ATOX1, ATP5F1A, ATP5F1B, ATP6AP1, ATP6AP2, AZGP1, AZU1, B2M, B4GALT1, B4GALT5, BCHE, BHMT, BPIFB1, BTD, BTN1A1, C1QA, C1QB, C1QC, C1QTNF5, C1R, C1S, C3, C4A, C5, C7, C8A, C8B, C8G, C9, CALR, CCL28, CCT3, CCT4, CCT7, CCT8, CD14, CD36, CD44, CD5L, CD7, CDC42, CDH1, CEACAM6, CES3, CFB, CFD, CFH, CFL1, CHI3L1, CHI3L2, CHID1, CHRDL2, CIDEA, CKAP4, CKB, CLDN3, CLEC3B, CLIC1, CLTC, CLU, COL1A1, COL4A2, COL4A4, COL4A6, CP, CPB2, CPM, CREG1, CRISP3, CRP, CSN1S1, CSN2, CSN3, CST3, CST6, CTSB, CTSC, CTSD, CTSH, CTSZ, CUL5, CUTA, CXCL2, DAG1, DBI, DDX5, DHRS1, DHX9, DMBT1, DPM3, DPP7, DSC2, ECM1, ECRG4, EEF1A1, EEF1G, EEF2, EFNA1, EGF, EIF3F, EIF4A1, EIF5A, ENO1, EPCAM, EPHX1, ERAP1, EZR, F11, F12, F2, F9, FABP3, FAM20A, FASN, FBLN1, FBLN2, FCN1, FETUB, FGA, FGB, FGFBP1, FGG, FGL2, FLNA, FLNB, FMOD, FN1, FNBP1, FOLR1, FST, FSTL1, FUCA2, G6PD, GANAB, GAPDH, GARS1, GAS6, GBA1, GC, GDI2, GLA, GNAS, GNB1, GOLM1, GPRC5B, GPX3, GRK1, GRN, GSN, H1-5, H2BC11, HAPLN3, HBB, HEG1, HEXA, HHIPL2, HID1, HMGCS1, HNRNPA2B1, HNRNPD, HNRNPH1, HNRNPK, HNRNPU, HP, HPX, HRG, HSP90AB1, HSP90B1, HSPA13, HSPA1B, HSPA5, HSPA6, HSPA8, HSPD1, HTRA1, IDS, IFITM3, IGFALS, IGFBP5, IGFBP7, IL18BP, ITIH1, ITIH2, ITIH3, ITIH4, JCHAIN, KNG1, KRT18, KRT78, LALBA, LBP, LCN15, LCP1, LGMN, LMNA, LOXL4, LPL, LPO, LRG1, LRPAP1, LTF, LUM, MACROH2A1, MAN2A1, MASP2, MATN4, MCFD2, MGP, MMP7, MPZL1, MRPS25, MSTN, MUC1, MUC15, MUC4, MYH9, MYL1, MYL12B, MYL6, NAGA, NCALD, NHERF1, NME1, NME2, NPC2, NUCB1, NUCLEOLIN, ORM1, OS9, PA2G4, PABPC1, PAEP, PAPLN, PCBP1, PCDHGC4, PCNA, PCOLCE, PDCD6IP, PDIA3, PDIA4, PDIA6, PEBP1, PFN1, PGAM1, PGK1, PGLYRP1, PHB2, PKM, PLA2G7, PLBD2, PLG, PLIN2, PLIN3, PLK4, PLPBP, PPIA, PPIB, PPIC, PPT2, PRDX1, PRDX2, PRDX4, PRDX5, PROS1, PSAP, PTGES, PTMA, PTTG1IP, PXDN, PZP, QSOX1, RAB10, RAB18, RAB1A, RAB6B, RAB7A, RACK1, RAN, RAP1A, RBBP4, RBMXL1, RBP4, RHOA, RNASE4, RNASET2, RPL11, RPL12, RPL15, RPL18, RPL19, RPL22, RPL23A, RPL38, RPL4, RPL6, RPL7, RPL8, RPLP0, RPLP2, RPS10-NUDT3, RPS14, RPS16, RPS18, RPS19, RPS2, RPS20, RPS23, RPS25, RPS29, RPS3, RPS4X, RPS6, RPS7, RPS8, RPS9, RPSA, S100A1, S100A10, S100A12, SAA2, SCN2A, SCRG1, SDCBP, SDF4, SELENBP1, SELENOM, SERPINA1, SERPINA5, SERPINA7, SERPINB1, SERPINC1, SERPIND1, SERPINF1, SERPINF2, SERPING1, SERPINH1, SFPQ, SIL1, SIRPG, SLBP, SLC25A3, SLC25A5, SLC34A2, SLC6A14, SMPDL3B, SOD1, SOD3, SPON2, SPP1, SRM, ST13, STPG4, STT3A, SUMF1, SWAP70, TAGLN2, TCN1, TCP1, TF, THBS1, TINAGL1, TKT, TLN1, TMEM263, TMSB4X, TNC, TNPO1, TPM4, TSPAN1, TTR, TUBB, TUBB4B, TXNRD1, UBA52, UBE2N, UGDH, UGP2, VAT1, VCL, VCP, VDAC1, VDAC2, VTN, XDH, XRCC6, YBX1, YWHAB, YWHAE, YWHAQ, YWHAZ, ZG16B, ZNF70
Column: skab240_suppl_supplementary_data.xlsx-Table_S1-Supplemental_Table_S1_MaxQuant_search_of_the_Sus_scrofa_UniProt_database_returned_772_Protein_ID
Caption: 1.6.3.3 mapped data to 772 unique Unitprot/Swiss Prot I.D.s in the S. scrofa database (**Supplementary Table S1**)  Click here for additional data file

Genes (434): A1BG, A2M, ACLY, ACSL3, ACSL6, ACTA1, ACTB, ACTG1, ACTN2, ADAM9, ADIPOQ, AFM, AGA, AGT, AHSG, ALB, ALDH18A1, ALDH1A1, ALDH1B1, ALDOA, AMBP, ANG, ANPEP, ANXA1, ANXA2, ANXA5, AOAH, APLN, APOA1, APOA2, APOA4, APOB, APOC3, APOD, APOE, APOH, ARF1, ARHGDIA, ASAH1, ATOX1, ATP5F1A, ATP5F1B, ATP6AP1, ATP6AP2, AZGP1, AZU1, B2M, B4GALT1, B4GALT5, BCHE, BHMT, BPIFB1, BTD, BTN1A1, C1QA, C1QB, C1QC, C1QTNF5, C1R, C1S, C3, C4A, C5, C7, C8A, C8B, C8G, C9, CALR, CCL28, CCT3, CCT4, CCT7, CCT8, CD14, CD36, CD44, CD5L, CD7, CDC42, CDH1, CEACAM6, CES3, CFB, CFD, CFH, CFL1, CHI3L1, CHI3L2, CHID1, CHRDL2, CIDEA, CKAP4, CKB, CLDN3, CLEC3B, CLIC1, CLTC, CLU, COL1A1, COL4A2, COL4A4, COL4A6, CP, CPB2, CPM, CREG1, CRISP3, CRP, CSN1S1, CSN2, CSN3, CST3, CST6, CTSB, CTSC, CTSD, CTSH, CTSZ, CUL5, CUTA, CXCL2, DAG1, DBI, DDX5, DHRS1, DHX9, DMBT1, DPM3, DPP7, DSC2, ECM1, ECRG4, EEF1A1, EEF1G, EEF2, EFNA1, EGF, EIF3F, EIF4A1, EIF5A, ENO1, EPCAM, EPHX1, ERAP1, EZR, F11, F12, F2, F9, FABP3, FAM20A, FASN, FBLN1, FBLN2, FCGR2B, FCN1, FETUB, FGA, FGB, FGFBP1, FGG, FGL2, FLNA, FLNB, FMOD, FN1, FNBP1, FOLR1, FST, FSTL1, FUCA2, G6PD, GANAB, GAPDH, GARS1, GAS6, GBA1, GC, GDI2, GLA, GNAS, GNB1, GOLM1, GPRC5B, GPX3, GRK1, GRN, GSN, H1-5, H2BC11, HAPLN3, HBB, HEG1, HEXA, HHIPL2, HID1, HMGCS1, HNRNPA2B1, HNRNPD, HNRNPH1, HNRNPK, HNRNPU, HP, HPX, HRG, HSP90B1, HSPA13, HSPA1B, HSPA5, HSPA6, HSPA8, HSPD1, HTRA1, IDS, IFITM3, IGFALS, IGFBP5, IGFBP7, IGH, IL18BP, ITIH1, ITIH2, ITIH3, ITIH4, JCHAIN, KNG1, KRT18, KRT78, LALBA, LBP, LCN15, LCP1, LGMN, LMNA, LOXL4, LPL, LPO, LRG1, LRPAP1, LTF, LUM, MACROH2A1, MAN2A1, MASP2, MATN4, MCFD2, MGP, MMP7, MPZL1, MRPS25, MSTN, MUC1, MUC15, MUC4, MYH9, MYL1, MYL12B, MYL6, NAGA, NCALD, NHERF1, NME1, NME2, NPC2, NUCB1, NUCLEOLIN, ORM1, OS9, PA2G4, PABPC1, PAEP, PAPLN, PCBP1, PCDHGC4, PCNA, PCOLCE, PDCD6IP, PDIA3, PDIA4, PDIA6, PEBP1, PFN1, PGAM1, PGK1, PGLYRP1, PHB2, PIGR, PKM, PLA2G7, PLBD2, PLG, PLIN2, PLIN3, PLK4, PLPBP, PPIA, PPIB, PPIC, PPT2, PRDX1, PRDX2, PRDX4, PRDX5, PROS1, PRSS8, PSAP, PTGES, PTMA, PTTG1IP, PXDN, PZP, QSOX1, RAB10, RAB18, RAB1A, RAB6B, RAB7A, RACK1, RAN, RAP1A, RBBP4, RBMXL1, RBP4, RHOA, RNASE4, RNASET2, RPL11, RPL12, RPL15, RPL18, RPL19, RPL22, RPL23A, RPL38, RPL4, RPL6, RPL7, RPL8, RPLP0, RPLP2, RPS10-NUDT3, RPS14, RPS16, RPS18, RPS19, RPS2, RPS20, RPS23, RPS25, RPS29, RPS3, RPS4X, RPS6, RPS7, RPS8, RPS9, RPSA, S100A1, S100A10, S100A12, SAA2, SCN2A, SCRG1, SDCBP, SDF4, SELENBP1, SELENOM, SERPINA1, SERPINA5, SERPINA7, SERPINB1, SERPINC1, SERPIND1, SERPINF1, SERPINF2, SERPING1, SERPINH1, SFPQ, SIL1, SIRPG, SLBP, SLC25A3, SLC25A5, SLC34A2, SLC6A14, SMPDL3B, SOD1, SOD3, SPON2, SPP1, SRM, ST13, STPG4, STT3A, SUMF1, SWAP70, TAGLN2, TCN1, TCP1, TF, THBS1, TINAGL1, TKT, TLN1, TMEM263, TMSB4X, TNC, TNPO1, TPM4, TSPAN1, TTR, TUBB, TUBB4B, TXNRD1, UBA52, UBE2N, UGDH, UGP2, VAT1, VCL, VCP, VDAC1, VDAC2, VTN, XDH, XRCC6, YBX1, YWHAB, YWHAE, YWHAQ, YWHAZ, ZG16B, ZNF70
Column: skab240_suppl_supplementary_data.xlsx-Table_S2-Suppmental_Table_S2_Annotation_of_501_unique_ensembl_ID_within_the_Sus_scrofa_database
Caption: 1.6.3.3 mapped data to 772 unique Unitprot/Swiss Prot I.D.s in the S. scrofa database (**Supplementary Table S1**)  Click here for additional data file

Genes (67): A1BG, A2M, ACTG1, AGA, AHSG, ALB, APOC3, ATP6AP2, BTN1A1, C1QC, C3, C4A, C5, C8G, C9, CD5L, CFH, CHRDL2, CLU, CP, CSN1S1, CSN2, CSN3, DBI, F2, FGA, FGG, FMOD, FN1, GANAB, GC, GSN, HAPLN3, HPX, HSPD1, IDS, ITIH1, ITIH3, ITIH4, JCHAIN, LALBA, LCN15, LGMN, LRG1, LTF, MGP, MSTN, ORM1, PAEP, PCOLCE, PGLYRP1, PIGR, PLG, PLIN2, PZP, RNASET2, SCRG1, SERPINA1, SERPIND1, SERPINF2, SERPING1, SIRPG, TF, THBS1, TTR, VTN, ZNF70
Column: skab240_suppl_supplementary_data.xlsx-Table_S5-Suppmental_Table_S4_81_commonly_expressed_proteins_in_all_three_milk_samples_and_seperated_according_to_label_free_quantification_LFQ
Caption: 1.6.3.3 mapped data to 772 unique Unitprot/Swiss Prot I.D.s in the S. scrofa database (**Supplementary Table S1**)  Click here for additional data file

Paper: PMC8477453
